Source: Rummagene, which extracts columns of genes from supplementary tables. Genes are given as human symbols even where the study used another organism, and not in the table's order.

Genes (5): CAT, GPX4, GPX1, HMOX1, SOD1
Column: nutrients-16-02820.nxml-Table_3-Gene

Paper: PMC11396941
